Paper: PMC11395404
Gene lists read by software from the paper's tables and supplementary files (Rummagene). Names were converted to human gene symbols, whatever the organism studied; row order is not kept.

Column: ijms-25-09187.nxml-Table_1-Gene_Symbol
Genes (9): CNR2, FAAH, MGLL, NAAA, NAPEPLD, PADI4, PTGDS, RPL32, UCHL5
